Source: Rummagene, which extracts columns of genes from supplementary tables. Genes are given as human symbols even where the study used another organism, and not in the table's order.

Genes (142): ABCA13 ABCA6 ACAD8 ADH1C ADRB2 AGR2 AKR1C1 ALDH2 ALPL ANKRD36C ARHGAP26 ASPH AZGP1 BCAP29 BCL2L15 BID BIK BIRC3 BPIFB1 C3 CCL20 CCL28 CD177 CD74 CDC42EP5 CEBPD CHPT1 COL9A2 COMTD1 CPD CRYM CSF3 CSTB CXCL1 CXCL17 CXCL3 CXCL5 CXCL6 CXCL8 CXXC4 CYBA CYP24A1 CYP4X1 DEFB4A DOC2B DUOX2 ENTPD5 FAM3D FCGBP FCRL2 FEZ1 FNDC3B GCH1 GGT6 GLYATL2 GUK1 HIPK2 HLA-DMA HLA-DQB1 HLA-DRA HLA-DRB1 HLA-DRB5 HS3ST1 ID1 IDO1 IGFBP3 IKBKE IL19 IRAK3 KCNE3 KMO KYNU LCN2 LGALS2 LIMD2 LPGAT1 LRG1 LRRC55 LTF LYN MET MIA MPV17L MT2A MUC5B MUCL1 NCMAP NCOA7 NFKBIA NFKBIZ NOS2 NUDT8 PAPSS2 PARM1 PDE8A PDZK1IP1 PGCKA1 PGLYRP4 PIGH PIGR PIK3IP1 PIM3 PISD PKIB PLEKHG7 PPP2R5A PRRX2 RAB27A RDH10 RNF145 RNF152 RNF183 S100A7 S100A9 SAA1 SAA2 SAA4 SDR16C5 SERPINB10 SERPINB4 SGK1 SLC26A2 SLC26A4 SLC40A1 SLC5A1 SLC5A8 SLC6A14 SLC6A20 SMIM31 SOD2 SRD5A3 STEAP2 TCN1 TNFSF10 TNIP3 TST UGP2 VMO1 WFDC2 ZC3H12A ZC3H12C ZG16B
Column: jciinsight-7-164944-s235.xlsx-Sheet1-Supplementary_Table_151_transcripts_induced_in_nonCF_and_CF_cells_treated_with_TNFaIL17_as_shown_in_the_heat_map_supplementary_Figure_3
Caption: Supplemental table 1

Paper: PMC9746827
